Paper: PMC6755233
Gene lists read by software from the paper's tables and supplementary files (Rummagene). Names were converted to human gene symbols, whatever the organism studied; row order is not kept.

Column: mmr-20-04-3649.nxml--Gene
Caption: (ADRB2), acyl-CoA oxidase 2 (ACOX2) and EFNA1. The top 50 DEGs are shown in **Table II**  Top 50 DEGs, including 19 upregulated and 31 downregulated genesCRISP3CRNNMALCRCT1TGM3ADH1BCLCA4SLURP1SCELCLIC3HPGDENDOUFLGKRT4SPINK5PPP1R3CCYP4B1TMPRSS11ECXCR2KLK13CEACAM7GPX3EREGEPB41L3EMP1ECM1FMO2PSCAMGLLCITED2SERPINB2VCANSULF1HOXB7MAGEA6MAGEA6///MAGEA3CXCL8MMP10APOBEC3BMMP1COL1A2COL1A1CST1NTSPOSTNKRT17///JUPCOL10A1MMP12COL11A1SPP1
Genes (48): ADH1B APOBEC3B CEACAM7 CITED2 CLCA4 CLIC3 COL10A1 COL11A1 COL1A1 COL1A2 CRCT1 CRISP3 CRNN CST1 CXCL8 CXCR2 CYP4B1 ECM1 EMP1 ENDOU EPB41L3 EREG FLG FMO2 GPX3 HOXB7 HPGD KLK13 KRT4 MAGEA6 MAL MGLL MMP1 MMP10 MMP12 NTS POSTN PPP1R3C PSCA SCEL SERPINB2 SLURP1 SPINK5 SPP1 SULF1 TGM3 TMPRSS11E VCAN
